Paper: PMC8321089
Gene lists read by software from the paper's tables and supplementary files (Rummagene). Names were converted to human gene symbols, whatever the organism studied; row order is not kept.

Column: Data_Sheet_2.docx-0-Supplementary_Table_1_Autophagy_Related_genes_ARGs_investigated_in_this_study; Data_Sheet_2.docx-0-Supplementary_Table_1_Autophagy_Related_genes_ARGs_investigated_in_this_study_1
Caption: Human Autophagy Database (HADb; http://www.autophagy.lu/clustering/) in March 2019. And 222 ARGs were listed in **Supplementary Table 1**  Click here for additional data file
Genes (221): ITGA6 IRGM PARP1 TP63 GABARAP DAPK1 CAMKK2 SPNS1 MTMR14 BAG1 AMBRA1 GNAI3 SERPINA1 PIK3R4 HDAC1 EGFR SIRT1 WDR45B FOXO3 PEX3 PELP1 MBTPS2 TBK1 MAP1LC3C GAA RGS19 CAPN1 FOS DNAJB9 BAK1 HSPB8 WIPI1 LAMP1 DRAM1 FAS HSPA8 CLN3 BAG3 MAP1LC3A CASP8 EDEM1 CALCOCO2 SUPT20H BNIP3 SQSTM1 APOL1 PPP1R15A RPTOR NBR1 MAP2K7 ATG16L2 GRID1 NCKAP1 CD46 ATF6 ATG16L1 TMEM74 IKBKE RAB24 CXCR4 LAMP2 EIF2AK2 MAP1LC3B CANX CHMP4B NFE2L2 VAMP3 MAPK1 ATG9A NAMPT DNAJB1 CTSB NAF1 VEGFA BIRC6 EIF2S1 RAC1 ATG2B GOPC ATG5 RB1 ATIC ATG7 GAPDH CAPN10 TP73 ERO1A CAPNS1 ATG2A NKX2-3 ERBB2 RAB7A HSPA5 RHEB NFKB1 CASP4 EIF4EBP1 USP10 WDR45 IKBKB EIF4G1 RB1CC1 BCL2 P4HB NPC1 FKBP1A DLC1 ARNT BCL2L1 ST13 BECN1 CTSL CTSD ATG14 ITGA3 TNFSF10 GABARAPL2 BNIP1 ZFYVE1 RACK1 PEX14 BIRC5 CDKN1A ERN1 PTEN CCL2 BID BAX PRKN HGS PRKAR1A WDFY3 ATF4 PTK6 SAR1A PEA15 TM9SF1 ULK2 DDIT3 ATG10 CX3CL1 CASP1 RAF1 ULK3 KIF5B EEF2 MLST8 HSP90AB1 SPHK1 ATG4D DIRAS3 GRID2 RAB1A CDKN1B MAPK8 ATG3 ITPR1 ATG13 TSC1 HIF1A CFLAR PINK1 CAPN2 CHMP2B STK11 TP53 PRKCQ BNIP3L MAPK3 SH3GLB1 FADD FOXO1 RPS6KB1 WIPI2 IL24 ARSA SIRT2 PRKAB1 ITGB4 MTOR NRG3 RAB33B RUBCN NRG2 MAPK8IP1 NLRC4 ATG4A MAPK9 RELA ATG4B RAB5A TP53INP2 NRG1 CCR2 MYC PIK3C3 KLHL24 VAMP7 CDKN2A SESN2 ATG101 RAB11A ATG9B PRKCD VMP1 UVRAG DAPK2 FKBP1B ULK1 EIF2AK3 HDAC6 ATG4C GABARAPL1 ATG12 EEF2K IFNG ITGB1 TUSC1 CASP3 ARSB TSC2

Column: Data_Sheet_2.docx-1-Supplementary_Table_2_The_differentially_expressed_genes_were_screened_after_the_first_step
Caption: Human Autophagy Database (HADb; http://www.autophagy.lu/clustering/) in March 2019. And 222 ARGs were listed in **Supplementary Table 1**  Click here for additional data file
Genes (42): ERO1A ERN1 EIF2AK2 HSPB8 ATIC PINK1 CHMP2B TP63 PRKCD ULK3 PELP1 ITGA3 RAB24 SESN2 HSP90AB1 RAF1 MAPK3 PIK3R4 PARP1 GAA SPNS1 PRKN RAB5A FADD RAB11A USP10 ATG9B SH3GLB1 BID CAPNS1 FOXO3 GABARAP ITGB4 GNAI3 DDIT3 ERBB2 BIRC5 NRG2 PEA15 ITGA6 NBR1 TP53INP2

Column: Data_Sheet_2.docx-1-Supplementary_Table_2_The_differentially_expressed_genes_were_screened_after_the_first_step_1
Caption: Human Autophagy Database (HADb; http://www.autophagy.lu/clustering/) in March 2019. And 222 ARGs were listed in **Supplementary Table 1**  Click here for additional data file
Genes (43): ULK3 GAA PINK1 ERN1 GABARAP PELP1 SH3GLB1 RAB11A BIRC5 ATIC CAPNS1 FOXO3 NBR1 ATG9B ITGB4 HSPB8 HSP90AB1 PEA15 TP53INP2 NRG2 BID EIF2AK2 FADD ID1 RAB24 PRKCD ITGA6 CHMP2B SESN2 GNAI3 TP63 PRKN DDIT3 MAPK3 PIK3R4 SPNS1 ERO1A ERBB2 PARP1 USP10 RAF1 ITGA3 RAB5A

Column: Data_Sheet_2.docx-2-Supplementary_Table_3_The_final_differentially_expressed_gene_was_verified
Caption: Human Autophagy Database (HADb; http://www.autophagy.lu/clustering/) in March 2019. And 222 ARGs were listed in **Supplementary Table 1**  Click here for additional data file
Genes (34): NRG2 PIK3R4 ITGA6 SPNS1 SESN2 TP63 ULK3 DDIT3 ITGA3 BIRC5 ATG9B HSPB8 MAPK3 ERBB2 PINK1 RAB5A PARP1 CHMP2B PRKN FOXO3 PELP1 BID EIF2AK2 CAPNS1 FADD ATIC GAA RAB11A ERO1A SH3GLB1 ITGB4 HSP90AB1 TP53INP2 GNAI3

Column: Data_Sheet_2.docx-2-Supplementary_Table_3_The_final_differentially_expressed_gene_was_verified_1
Caption: Human Autophagy Database (HADb; http://www.autophagy.lu/clustering/) in March 2019. And 222 ARGs were listed in **Supplementary Table 1**  Click here for additional data file
Genes (35): TP53INP2 PINK1 MAPK3 ATG9B TP63 PARP1 ERBB2 CHMP2B FADD SESN2 BID GNAI3 GAA ATIC PELP1 NRG2 HSP90AB1 SPNS1 SH3GLB1 FOXO3 PRKN CAPNS1 ITGA6 PIK3R4 ID1 ULK3 EIF2AK2 ERO1A ITGB4 ITGA3 DDIT3 HSPB8 BIRC5 RAB11A RAB5A
